Paper: PMC11562479
Source: Rummagene, which extracts columns of genes from supplementary tables. Genes are given as human symbols even where the study used another organism, and not in the table's order.

Column: 13053_2024_Article_299.nxml-Table_3-Gene
Genes (8): CDH13, PCYT1A, MYO16, SEC24D, SMAD9, ENPP6, TFRC, METTL14
